Paper: PMC9632600
Source: Rummagene, which extracts columns of genes from supplementary tables. Genes are given as human symbols even where the study used another organism, and not in the table's order.

Column: 41467_2022_Article_34080.nxml--RIPK1-mass_spectrometry
Caption: To elucidate whether signaling components that might participate in the regulation of RIPK**1**  Identification of RIPK1 interacting proteins via mass spectrometry analysisE3 ligase complex (Ubiquitination)cIAP1MIB1HOIPSHARPINHOIL1TNIP1Kinase complex (Phosphorylation)TAK1NEMOMK2UnknownSRC
Genes (8): BIRC2, SHARPIN, RBCK1, TNIP1, SRC, IKBKG, MIB1, RNF31
